Paper: PMC13807606
Gene lists read by software from the paper's tables and supplementary files (Rummagene). Names were converted to human gene symbols, whatever the organism studied; row order is not kept.

Column: v1.xml-Table_4-Group
Genes (5): BAG6, C6orf47, CLIC1, GPANK1, PRB3
